Paper: PMC12578776
Gene lists read by software from the paper's tables and supplementary files (Rummagene). Names were converted to human gene symbols, whatever the organism studied; row order is not kept.

Column: 10238_2025_Article_1880.nxml-Table_2-Genes
Genes (11): CAMKK2, CISD2, FURIN, KLF2, MAFG, PARP14, PROK2, QSOX1, SIAH2, TFRC, WIPI1

Column: 10238_2025_1880_MOESM2_ESM.xlsx-diffGene_deg_GSE65682-Table_S1_The_differentially_expressed_genes_of_GSE65682_log2FC_1_p_adj_0_05; 10238_2025_1880_MOESM3_ESM.xlsx-Sheet1-Table_S2_The_intersection_of_DEGs_and_FRGs_to_obtain_differentially_expressed_FRGs
Genes (1259): AASDHPPT, ABCF1, ABCG1, ABHD13, ABHD15, ABI3, ABLIM1, ABTB3, ACER3, ACSL3, ACSL4, ACSL5, ACVR1B, ADA, ADA2, ADARB1, ADCY3, ADCY7, ADGRE1, ADGRE3, ADGRG1, ADGRG3, ADM, ADORA3, ADRB2, AFF3, AGFG1, AGPAT2, AGPAT5, AGTPBP1, AGTRAP, AHSP, AIG1, AIM2, AKAP11, AKR1B1, ALAS2, ALDH1A1, ALDH9A1, ALPK1, ALPL, AMPD2, AMPH, ANAPC1, ANKH, ANKRD22, ANKRD34B, ANKRD55, ANKRD9, ANKS1A, ANXA1, ANXA3, APBA2, APEX1, APMAP, APOBEC3B, APOL3, APRT, AQP9, ARG1, ARHGAP25, ARHGEF18, ARHGEF3, ARID5A, ARL3, ARL4C, ARL8A, ARMC1, ARRB2, ASAP1, ASF1A, ASGR2, ASTE1, ATF7IP2, ATIC, ATOSA, ATOSB, ATP11B, ATP5F1A, ATP5MC2, ATP6V1C1, ATP8B2, ATP8B4, ATP9A, AUTS2, AZI2, B3GNT5, B3GNT8, BACH2, BANK1, BATF, BAZ1A, BBOF1, BCAT1, BCKDHB, BCL11B, BCL2, BCL2A1, BET1L, BEX4, BIN1, BIRC3, BLK, BLNK, BLOC1S1, BLOC1S2, BMX, BNIP2, BPGM, BPI, BST1, BTN3A1, BTN3A2, BTN3A3, BUD23, C12orf57, C18orf32, C19orf38, C1GALT1C1, C1QB, C3AR1, CA1, CA4, CACNA1E, CACNA2D3, CALHM2, CAMKK2, CAMP, CAPG, CAPRIN2, CAPZA2, CARD16, CARD19, CASP5, CBLB, CBLL1, CBX7, CCDC88C, CCL5, CCNA1, CCNB2, CCPG1, CCR3, CCR5, CCR6, CCR7, CCT3, CCT4, CCT6A, CD160, CD163, CD164, CD177, CD1D, CD2, CD24, CD244, CD247, CD27, CD3D, CD3E, CD3G, CD47, CD5, CD55, CD58, CD59, CD6, CD63, CD74, CD79B, CD81, CD8A, CD8B, CD96, CDC23, CDC25B, CDC34, CDC42BPA, CDC42EP3, CDK14, CDK5RAP2, CDKN1C, CDKN2C, CDKN2D, CDR2, CEACAM1, CEACAM21, CEACAM4, CEACAM8, CEP78, CFAP20, CFAP298, CFAP97, CFD, CHCHD10, CHI3L1, CHIT1, CHMP5, CHMP7, CHPT1, CHST7, CIB1, CISD2, CKAP4, CKLF, CLEC10A, CLEC1B, CLEC2B, CLEC4D, CLEC4E, CLIC3, CLSTN1, CLU, CMTM5, CNIH4, CNOT7, COG1, COL17A1, COMMD6, COMMD8, COPS2, COQ8A, COX7B, COXFA4, CPA3, CPD, CPEB4, CPNE5, CPPED1, CPVL, CR1, CREB5, CREG1, CRIP1, CRISP3, CRTAM, CRTC3, CRY1, CSF1R, CSF2RA, CSGALNACT2, CST3, CST7, CSTA, CTCF, CTDP1, CTDSPL, CTNNAL1, CTSD, CTSG, CTSO, CUL1, CUTA, CWF19L2, CX3CR1, CXCR4, CXCR5, CXXC5, CYP19A1, CYP1B1, CYP4V2, CYSLTR1, CYSTM1, DAAM2, DACH1, DBI, DCUN1D1, DDAH2, DDIAS, DDX24, DDX27, DDX47, DDX60, DEFA4, DENND2D, DGLUCY, DHRS13, DHRS3, DHRS9, DHX15, DIMT1, DKC1, DNMT1, DOCK10, DOCK9, DPEP2, DPH3, DPP7, DRAM1, DROSHA, DSC2, DUSP6, DYRK2, DYSF, EAF2, ECE1, ECHDC2, ECHDC3, ECI2, EEF1G, EEF2, EEIG1, EIF3D, EIF3E, EIF3F, EIF3G, EIF3L, EIF4A2, EIF4E3, EIF4G3, ELAC2, ELANE, ELAPOR1, ELOVL5, ELP2, EMB, EMC2, EMILIN2, ENOPH1, ENTPD1, ENY2, EOMES, EPAS1, EPHX2, EPRS1, ERAP1, ERAP2, ERI1, ERLIN1, ERO1A, ERP29, ESF1, ESYT1, ETS1, ETS2, EVI2A, EVL, EXOC6, EXOSC10, EXOSC4, EXOSC8, EXT1, F5, FAABTP, FAH, FAM117B, FAM162A, FAM177A1, FAM20A, FAM217B, FAM43A, FAM53B, FAM78A, FAM89A, FAR1, FAR2, FBL, FBXL16, FBXO21, FBXO30, FBXW2, FCAR, FCER1A, FCER1G, FCGR1A, FCGR3A, FCMR, FCRL3, FECH, FEM1C, FES, FGD4, FGFBP2, FGL2, FHIP1B, FHIP2A, FHIT, FKBP1B, FLCN, FLOT1, FLOT2, FLT3LG, FN3KRP, FNBP4, FOLR3, FOSL2, FOXJ3, FOXO1, FSTL1, FTO, FTSJ1, FUCA1, FURIN, FUS, FUT7, FXYD5, FYN, G0S2, G3BP1, GADD45A, GAL3ST4, GALNT14, GALNT2, GALNT3, GALNT4, GAR1, GAS7, GATA2, GATA3, GATD3, GBA1, GBP5, GCLM, GCN1, GCSAM, GFUS, GGH, GIMAP4, GIMAP5, GIMAP6, GIMAP7, GIMAP8, GLOD4, GLRX, GLT1D1, GM2A, GMFG, GNG11, GNLY, GOLGA8A, GP9, GPR141, GPR146, GPR160, GPR171, GPR18, GPR183, GPR84, GPRASP1, GRAMD1A, GRB10, GRINA, GSE1, GSKIP, GSTO1, GSTP1, GTF3C2, GTPBP3, GYG1, GYPB, GZMA, GZMB, GZMH, GZMK, GZMM, H1-2, H2AC8, H2BC21, H2BC5, H3C4, HACD2, HADH, HAT1, HAUS4, HBD, HBQ1, HDAC4, HEATR5B, HEBP2, HES6, HK3, HLA-DMA, HLA-DMB, HLA-DOA, HLA-DPA1, HLA-DQA1, HLA-DRA, HLA-DRB1, HLA-DRB4, HLX, HMBS, HMGN3, HNRNPA0, HNRNPA1, HNRNPDL, HNRNPH1, HNRNPM, HNRNPR, HOPX, HOXB2, HP, HPGD, HPSE, HSDL2, HSH2D, HSP90AB1, HSPA8, HSPA9, HSPD1, HTATSF1, HVCN1, IARS1, ICAM2, ICE1, ICE2, ID2, ID3, IDI1, IDNK, IDO1, IER3, IER5, IFI27, IFIH1, IFIT1, IFIT1B, IFIT2, IFIT3, IFT20, IKBKB, IKZF2, IKZF3, IL10RA, IL11RA, IL16, IL18R1, IL18RAP, IL1R1, IL1R2, IL1RN, IL23A, IL27RA, IL2RB, IL32, IL4R, IL7R, ILF3, IMMT, IMP3, IMPDH2, INPP4A, INSIG2, IPO5, IRAK3, IRF4, IRF8, ISCA1, ISOC1, ITGA4, ITGA7, ITGAM, ITGB3, ITGB7, ITK, ITM2A, ITPKB, ITPKC, JAK1, JAK2, JAK3, JARID2, KANK2, KANSL2, KANSL3, KARS1, KBTBD7, KCNA3, KCNJ15, KCNMA1, KDM2B, KHDC4, KHSRP, KLF10, KLF12, KLF2, KLF5, KLHL2, KLHL8, KLRB1, KLRC1, KLRF1, KLRG1, KLRK1, KREMEN1, KRI1, LAMTOR3, LANCL1, LARS1, LAX1, LBH, LCK, LCN2, LDHA, LDHB, LDLR, LDLRAP1, LEF1, LEPROTL1, LGALS2, LGALS8, LGALSL, LHFPL2, LILRA3, LILRA5, LILRA6, LIMK2, LIN7A, LIPA, LIPN, LMNB1, LPCAT2, LPIN1, LPXN, LRG1, LRIG1, LRPAP1, LRPPRC, LRRC47, LRRN1, LRRN3, LSM1, LTB, LTB4R, LTF, LUC7L2, LY6G6F, LY75, LY86, LY9, LY96, LYRM1, LYSMD2, M6PR, MACIR, MAD1L1, MAD2L2, MAF, MAFG, MAGED1, MAL, MAML2, MAN1A1, MAN1C1, MANSC1, MAOA, MAP2K6, MAP3K20, MAP3K4, MAP4K1, MAPK1, MAPK14, MARCKS, MARCO, MATK, MBOAT2, MCCC2, MCEMP1, MCTP1, MCTP2, MCU, MCUB, MEF2A, MEF2C, MEF2D, METAP1, METTL13, METTL9, MEX3C, MGA, MGAM, MGLL, MGST1, MICAL1, MID1IP1, MIDEAS, MIIP, MKLN1, MKNK1, MMP8, MMP9, MOAP1, MOB4, MORC2, MPHOSPH10, MPHOSPH8, MPIG6B, MPO, MPRIP, MRFAP1L1, MRI1, MRPL9, MRPS18C, MS4A1, MS4A3, MS4A7, MSL3, MSRA, MTARC1, MTF1, MTHFD2, MTHFS, MTRFR, MTSS1, MTX1, MTX3, MX1, MXD3, MYBL1, MYC, MYCBP2, MYCL, MYL6, MYL9, MYOM2, NAA15, NAA38, NAAA, NABP1, NACA, NAE1, NAIP, NANS, NARF, NARS1, NBEAL2, NBPF8, NCBP2, NDE1, NDST2, NDUFB1, NDUFB3, NECAB1, NELFCD, NELL2, NEO1, NFATC2, NFATC3, NFE2, NFIL3, NFX1, NHERF1, NHP2, NIPAL3, NKTR, NLRC3, NLRC4, NLRP1, NME4, NME8, NMI, NMT2, NOB1, NOL11, NOL4L, NOLC1, NOP53, NOP56, NOP58, NOSIP, NPAT, NPM1, NQO2, NRN1, NRROS, NSA2, NSMCE3, NSUN3, NSUN7, NT5M, NTNG2, NUCKS1, NUCLEOLIN, NUDT16, NUDT4, NUDT9, NUP160, NUP205, NUP62, NUP93, NXT1, OAS2, OCIAD2, OFD1, OGFOD1, OLAH, OLFM4, OPLAH, ORM1, ORM2, OSBPL1A, OSCAR, OSGEPL1, OXA1L, P2RX1, P2RX5, P2RY10, P2RY8, PABPC4, PADI4, PAG1, PAQR8, PARP14, PASK, PBXIP1, PCED1B, PCMT1, PCNX1, PCOLCE2, PCYOX1L, PDCD10, PDCD4, PDCL3, PDE4B, PDE4D, PDE5A, PDPR, PDS5A, PDSS1, PDXDC1, PDZD8, PEBP1, PECAM1, PECR, PF4V1, PFDN5, PFKFB3, PGD, PGLYRP1, PGM1, PGS1, PHTF1, PID1, PILRA, PJA1, PLAAT4, PLAC8, PLB1, PLBD1, PLEK2, PLEKHA1, PLEKHO1, PLIN3, PLIN5, PLSCR1, PLSCR3, POC1B, POGLUT1, POLR1B, POLR1D, POLR2K, POM121, POR, POU2AF1, PPBP, PPIA, PPIE, PPIH, PPM1K, PPM1M, PPM1N, PPP1CB, PPP1R12A, PPP1R16B, PPP1R3D, PPP3CC, PPP4R2, PPTC7, PRAG1, PRF1, PRKACB, PRKCA, PRKCH, PRKCQ, PRMT1, PRMT2IP, PRNP, PROK2, PRPF19, PRPF4, PRPF8, PRR5L, PRUNE2, PSMA4, PSMA6, PSMC6, PSME2, PSTPIP2, PTBP1, PTDSS1, PTGDS, PTGER4, PTMA, PTPN4, PTPRCAP, PUF60, PURA, PYGL, PYHIN1, QSER1, QSOX1, QTMAN, R3HDM1, RAB10, RAB13, RAB20, RAB31, RAB32, RABGEF1, RABL2A, RABL2B, RALGAPA1, RALGDS, RANGRF, RAP1GAP, RASGRP1, RASGRP4, RASSF1, RBBP4, RBBP7, RBL2, RBX1, RCC2, RELL1, REPS1, RETN, RFTN1, RFX2, RGL4, RGS18, RHOF, RHOH, RIOK3, RMDN1, RNASE2, RNASE3, RNASE6, RNF10, RNF11, RNF144B, RNF182, RNF24, RNF44, RNF7, ROGDI, ROMO1, ROPN1L, RORA, RPL10A, RPL13A, RPL14, RPL15, RPL18, RPL22, RPL3, RPL4, RPL5, RPS15A, RPS16, RPS19, RPS25, RPS27L, RPS4X, RPS5, RPS6KA5, RPS7, RPS8, RRAS2, RRP1B, RRS1, RSAD1, RSL24D1, RTL6, RUFY3, RUNX2, RUNX3, S100A12, S100A8, S100P, S1PR1, S1PR5, SAMD3, SAMD8, SAMSN1, SAR1B, SARAF, SART3, SATB1, SBK1, SCAF4, SCRN1, SDAD1, SDE2, SDHAF3, SEC31A, SEC62, SELP, SEMA4A, SERPINB1, SERPINB2, SERPINB9, SESN2, SESN3, SET, SF3A3, SF3B6, SFT2D2, SGK1, SGMS2, SGTB, SH2B3, SH2D1A, SH2D1B, SH2D2A, SH3BP1, SH3GLB1, SH3YL1, SIAE, SIAH2, SIDT1, SIGLEC5, SIGLEC9, SIPA1L2, SIRPG, SIT1, SKAP1, SLAMF6, SLBP, SLC11A1, SLC14A1, SLC16A3, SLC20A1, SLC22A4, SLC25A40, SLC25A6, SLC26A8, SLC36A4, SLC37A3, SLC38A1, SLC40A1, SLC44A1, SLC49A4, SLC51A, SLC66A2, SLC66A3, SLC7A6, SLC9A8, SLC9D1, SLFN5, SLPI, SMARCA2, SMARCD3, SMARCE1, SMIM3, SMOX, SMPDL3A, SMS, SMYD2, SNCA, SNRK, SNRNP200, SNU13, SNX3, SNX5, SORT1, SOS2, SPCS3, SPN, SPOCK2, SPON2, SPTBN1, SPTLC2, SRM, SRP68, SRPK1, SRPRB, SRSF5, SRSF7, SSBP2, SSRP1, ST3GAL4, ST3GAL5, ST6GAL1, ST6GALNAC3, STAT4, STIMATE, STK16, STK17B, STK39, STMN3, STOM, STRBP, STXBP2, SUB1, SUCNR1, SULF2, SULT1B1, SUN1, SUN2, SUPT16H, SVBP, SVIP, SYNCRIP, SYNE2, SYTL2, TAF15, TAF4, TAGAP, TAP2, TBC1D4, TBC1D8, TBC1D9, TBX21, TCF7, TCL1A, TCN1, TCTN1, TDRD9, TECR, TENT4A, TENT5C, TFDP1, TFF3, TFRC, TGFA, TGFBR3, TGM2, THBS1, THEM4, THEMIS, THOC1, TIAM1, TIGD3, TIMP1, TLCD4, TLE5, TLR2, TLR4, TLR5, TLR8, TMC8, TMEM109, TMEM120A, TMEM158, TMEM165, TMEM167B, TMEM181, TMEM243, TMEM260, TMEM70, TMEM91, TMOD1, TMT1B, TMTC1, TNFAIP2, TNFAIP6, TNFRSF10B, TNFRSF25, TNRC6C, TOM1, TOMM20, TOMM70, TOP2A, TOP2B, TP53I3, TPM1, TPST1, TPST2, TRA2A, TRA2B, TRABD2A, TRAF3IP3, TRAF5, TRAT1, TREML1, TRIB1, TRIT1, TRPS1, TSEN54, TSHZ1, TSPO, TTC19, TTC27, TTC3, TTC9, TTYH2, TXK, TXN, TXNDC17, TYMS, U2AF2, UBAP1, UBAP2, UBASH3A, UBE2F, UBE2J1, UBE2L6, UBE2Q2, UBE2W, UBL5, UBR4, UGCG, UHRF2, UNC119B, UPP1, URI1, USB1, USP11, USP32, UTP3, UTP4, UTP6, UTRN, VEGFB, VMA21, VNN1, VPREB3, VPS13C, VPS29, VPS9D1, VSIG4, VSTM1, WASHC3, WDFY3, WDR11, WDR54, WDR59, WFDC1, WIPI1, WWP1, XAF1, XPC, XRCC6, XRRA1, XYLT1, YIPF1, YOD1, YTHDC1, ZBTB38, ZBTB4, ZBTB44, ZDHHC19, ZDHHC3, ZFP64, ZMYND11, ZNF146, ZNF266, ZNF274, ZNF275, ZNF354A, ZNF395, ZNF438, ZNF529, ZNF559, ZNF573, ZNF652, ZNF664, ZNF91, ZSCAN18

Column: 10238_2025_1880_MOESM3_ESM.xlsx-Sheet1-Unnamed_1
Genes (489): ABCC1, ABCC5, ABHD12, ACADSB, ACO1, ACOT1, ACSF2, ACSL1, ACSL3, ACSL4, ACVR1B, ADAM23, ADAMTS13, ADIPOQ, AEBP2, AGPAT3, AGPS, AHCY, AIFM2, AKR1C1, AKR1C2, AKR1C3, AKT1S1, ALB, ALDH3A2, ALOX12, ALOX12B, ALOX15, ALOX15B, ALOX5, ALOXE3, AMN, ANGPTL7, ANO6, AQP3, AQP5, AQP8, AR, ARF6, ARRDC3, ASAH2, ASNS, ATF2, ATF3, ATF4, ATG13, ATG16L1, ATG3, ATG4D, ATG5, ATG7, ATM, ATP5MC3, ATP6V1G2, AURKA, BACH1, BAP1, BCAT2, BECN1, BEX1, BID, BMAL1, BNIP3, BRD2, BRD3, BRD4, BRD7, BRDT, BRPF1, CA9, CAMKK2, CAPG, CARS1, CAV1, CBR1, CBS, CCDC6, CD44, CD82, CDC25A, CDCA3, CDH1, CDKN1A, CDKN2A, CDO1, CEBPG, CFL1, CGAS, CHAC1, CHMP1A, CHMP5, CHMP6, CHP1, CIRBP, CISD1, CISD2, CISD3, CLTRN, COPZ1, COX4I2, CP, CPEB1, CREB1, CREB3, CREB5, CS, CTSB, CXCL2, CYB5R1, CYBB, CYGB, CYP4F8, DAZAP1, DCAF7, DDIT3, DDIT4, DDR2, DECR1, DHODH, DLD, DNAJB6, DPEP1, DPP4, DRD4, DRD5, DUOX1, DUOX2, DUSP1, ECH1, EGFR, EGLN2, EGR1, EIF2AK4, EIF2S1, ELAVL1, ELOVL5, EMC2, ENO3, ENPP2, EPAS1, ETV4, EZH2, FABP4, FADS1, FADS2, FANCD2, FAR1, FBXW7, FGF21, FH, FLT3, FNDC5, FOXO4, FTH1, FTL, FTMT, FURIN, FXN, FZD7, G6PD, GABARAPL1, GABARAPL2, GABPB1, GALNT14, GCH1, GCLC, GDF15, GJA1, GLRX5, GLS2, GOT1, GPAT4, GPT2, GPX2, GPX4, GRIA3, GSK3B, GSTM1, GSTZ1, HAMP, HAVCR1, HBA1, HCAR1, HDDC3, HELLS, HERPUD1, HIC1, HIF1A, HILPDA, HMGB1, HMOX1, HNF4A, HRAS, HSD17B11, HSF1, HSPA5, HSPB1, IDH1, IDH2, IDO1, IFNA1, IFNA10, IFNA13, IFNA14, IFNA16, IFNA17, IFNA2, IFNA21, IFNA4, IFNA5, IFNA6, IFNA7, IFNA8, IFNG, IL1B, IL33, IL6, INTS2, IREB2, ISCU, JDP2, JUN, KDM3B, KDM4A, KDM5A, KDM5C, KDM6B, KEAP1, KIF20A, KLF2, KLHDC3, KLHL24, KMT2D, KRAS, LAMP2, LCE2C, LCN2, LGMN, LIFR, LIG3, LONP1, LPCAT3, LPIN1, LRRFIP1, LURAP1L, LYRM1, MAFG, MAP1LC3A, MAP3K11, MAP3K14, MAP3K5, MAPK1, MAPK14, MAPK3, MAPK8, MAPK9, MAPKAP1, MARCHF5, MDM2, MDM4, MEF2C, METTL14, MFN2, MGST1, MIB1, MIB2, MICU1, MIOX, MLLT1, MLST8, MMD, MMP13, MPC1, MS4A15, MT1G, MT3, MTCH1, MTDH, MTF1, MTOR, MUC1, MYB, MYCN, NCF2, NCOA3, NCOA4, NDRG1, NEDD4, NEDD4L, NF2, NFE2L2, NFS1, NGB, NNMT, NOS2, NOX1, NOX3, NOX4, NOX5, NQO1, NR1D1, NR1D2, NR4A1, NR5A2, NRAS, NT5DC2, NUPR1, OSBPL9, OTUB1, OXSR1, P4HB, PANX1, PANX2, PAQR3, PARK7, PARP1, PARP10, PARP11, PARP12, PARP14, PARP15, PARP16, PARP2, PARP3, PARP4, PARP6, PARP8, PARP9, PCK2, PDK4, PDSS2, PEBP1, PEDS1, PEX10, PEX12, PEX2, PEX3, PEX6, PGD, PGRMC1, PHF21A, PHKG2, PIEZO1, PIK3CA, PIR, PLA2G6, PLIN2, PLIN4, PML, POM121L12, POR, PPARA, PPARD, PPARG, PPP1R13L, PRDX1, PRDX6, PRKAA1, PRKAA2, PRKCA, PROK2, PROM2, PRR5, PSAT1, PTEN, PTGS2, PTPN18, PTPN6, QSOX1, RARRES2, RB1, RBMS1, RELA, RGS4, RICTOR, RIPK1, RNF113A, RPL8, RPTOR, RRM2, SAT1, SCD, SCP2, SELENOI, SELENOS, SENP1, SESN2, SETD1B, SIAH2, SIRT1, SIRT2, SIRT3, SIRT6, SLC11A2, SLC16A1, SLC1A4, SLC1A5, SLC25A28, SLC2A1, SLC2A12, SLC2A14, SLC2A3, SLC2A6, SLC2A8, SLC38A1, SLC39A14, SLC39A7, SLC3A2, SLC40A1, SLC7A11, SLC7A5, SMAD7, SMG9, SMPD1, SNCA, SNX4, SNX5, SOCS1, SOX2, SP1, SQSTM1, SRC, SREBF1, SREBF2, SRSF9, SRXN1, STAT3, STEAP3, STING1, STK11, STMN1, SUV39H1, TAFAZZIN, TBK1, TERT, TF, TFAM, TFAP2A, TFAP2C, TFR2, TFRC, TGFB1, TGFBR1, TIMM9, TIMP1, TLR4, TMBIM4, TMSB4X, TMSB4Y, TNFAIP3, TOR2A, TP53, TP63, TRIB2, TRIB3, TRIM21, TRIM26, TRIM46, TSC1, TSC22D3, TTPA, TUBE1, TXN, TXNIP, TXNRD1, TYRO3, UBC, ULK1, ULK2, USP11, USP35, USP7, VCP, VDAC2, VDR, VEGFA, VLDLR, WIPI1, WIPI2, WWTR1, XBP1, YAP1, YTHDC2, YWHAE, YY1AP1, ZEB1, ZFP36, ZFP69B, ZNF419

Column: 10238_2025_1880_MOESM3_ESM.xlsx-Sheet1-Unnamed_2
Genes (43): ACSL3, ACSL4, ACVR1B, CAMKK2, CAPG, CHMP5, CISD2, CREB5, ELOVL5, EPAS1, FAR1, FURIN, GALNT14, IDO1, KLF2, LCN2, LPIN1, LYRM1, MAFG, MAPK1, MAPK14, MEF2C, MGST1, MTF1, PARP14, PEBP1, PGD, POR, PRKCA, PROK2, QSOX1, SESN2, SIAH2, SLC38A1, SLC40A1, SNCA, SNX5, TFRC, TIMP1, TLR4, TXN, USP11, WIPI1

Column: 10238_2025_1880_MOESM5_ESM.xlsx-Sheet1-Table_S4_Clinical_information_on_patients_with_sepsis_and_healthy_controls
Genes (1841): AATF, ABCA1, ABCA13, ABCA7, ABCB10, ABCC11, ABCC8, ABCG1, ABHD17C, ABI3, ABL2, ACADS, ACADVL, ACAT2, ACKR1, ACOX1, ACP3, ACP4, ACSL5, ACSM3, ACTL10, ADA2, ADAD2, ADAM11, ADAM19, ADAM8, ADAMTS2, ADAP1, ADAP2, ADAR, ADCYAP1R1, ADGRE2, ADGRE3, ADM2, ADORA3, ADPRH, ADRA2B, ADRB2, ADRB3, AGAP2, AGO4, AGTRAP, AHCY, AIDA, AIM2, AK3, AKAP10, AKAP13, AKNA, ALAD, ALG2, ALPL, AMOTL1, AMPH, ANAPC16, ANK1, ANKFY1, ANKHD1, ANKRD11, ANKRD28, ANKRD35, ANKRD44, ANKRD55, ANKRD9, ANLN, ANTKMT, ANXA7, AOAH, AP1B1, AP2A1, AP2A2, AP3S1, AP5S1, APBB1IP, APOA1, APOBEC3A, APOBR, APOC3, APOL2, APOL3, APOL6, APP, APTX, AQP7, ARAP3, ARCN1, ARF5, ARFIP2, ARG1, ARG2, ARHGAP25, ARHGAP26, ARHGAP45, ARHGAP9, ARHGEF11, ARHGEF19, ARID2, ARL11, ARL17A, ARL4A, ARMC10, ARMC8, ARMH3, ARPC2, ARRB1, ARSB, ASAP2, ASB1, ASB7, ASCL2, ASPHD2, ASPRV1, ASPSCR1, ASTE1, ATAD2, ATF4, ATF6, ATF7IP, ATG14, ATG16L2, ATG2A, ATG4A, ATG4C, ATG4D, ATOSB, ATP1B2, ATP23, ATP2C1, ATR, ATXN1, ATXN2L, ATXN7, ATXN7L1, AZU1, B3GNT3, B9D2, BACE2, BAG5, BAK1, BAZ2A, BBC3, BBOF1, BBS10, BBS2, BBS4, BCAM, BCAS1, BCAT2, BCDIN3D, BCL10, BCL11A, BCL11B, BCL2A1, BCL2L15, BICRAL, BIRC5, BLCAP, BLM, BLOC1S4, BLTP1, BLTP3A, BLVRA, BMAL1, BMI1, BNIP3, BNIPL, BOC, BOD1L1, BORCS5, BPTF, BRAF, BRAP, BSDC1, BSG, BTG1, BTG3, BTK, BTN3A1, BTN3A2, BTN3A3, BTNL8, BTRC, C11orf24, C11orf71, C11orf86, C14orf93, C1RL, C1orf174, C1orf56, C21orf58, C2CD2, C2CD4D, C2orf42, C3orf62, C6orf136, C8orf82, CA1, CA13, CA2, CA3, CABP4, CACNA1A, CACNA1C, CACNB1, CADM3, CALHM2, CALML4, CAMK2A, CAMKK2, CAMP, CAMTA2, CAPN12, CARD11, CARD16, CARD19, CARD6, CARD9, CARS2, CASP1, CASP5, CASP8, CASZ1, CBFA2T3, CBR1, CCDC112, CCDC137, CCDC146, CCDC30, CCDC34, CCDC59, CCDC74A, CCL22, CCL5, CCM2, CCNA2, CCNF, CCNL2, CCR2, CCR3, CCR5, CCT5, CD14, CD160, CD180, CD1D, CD2, CD244, CD28, CD300A, CD300C, CD300LB, CD33, CD3D, CD3E, CD3G, CD4, CD48, CD6, CD74, CD84, CD8A, CD8B, CD96, CDADC1, CDC42SE1, CDCA2, CDCA4, CDCA7, CDH22, CDH24, CDK1, CDK5RAP3, CDK8, CDKN2C, CDKN2D, CDKN3, CEACAM19, CEACAM3, CEACAM6, CEACAM8, CEBPE, CELF2, CELSR3, CENPA, CENPM, CENPN, CENPT, CENPU, CENPV, CEP135, CEP19, CERS6, CETN2, CFAP298, CFAP36, CFP, CGGBP1, CHDH, CHEK1, CHFR, CHI3L2, CHIT1, CHKA, CHPT1, CHRNA3, CHRNB2, CHST15, CHTF18, CIAO1, CITED4, CIZ1, CKAP2, CKB, CKS2, CLDN5, CLEC10A, CLEC12B, CLEC1B, CLEC4A, CLEC7A, CLN8, CLPX, CLRN2, CLSTN1, CLXN, CMBL, CMTR1, CNN1, CNOT4, CNPPD1, CNPY3, CNTN2, COA8, COL11A2, COL17A1, COL6A3, COMMD5, COPS2, COPS3, COPS4, COPS7A, COQ7, CORO1A, COX15, COX16, COX17, COX19, COX20, CPA4, CPNE7, CPPED1, CPSF7, CRACR2B, CREBBP, CREBRF, CREBZF, CRIP2, CRISPLD2, CRK, CRNKL1, CRTAM, CRTAP, CRX, CSAD, CSF3, CSF3R, CSGALNACT1, CSGALNACT2, CSK, CTPS1, CTSE, CTSG, CTSL, CTSO, CUL4A, CWC25, CX3CR1, CXCR1, CXCR2, CXCR3, CXorf38, CYB561D1, CYB561D2, CYB5A, CYBA, CYP1A2, CYP4V2, CYP51A1, CYRIA, CYSLTR1, CYTH1, CYTH3, CYTH4, DAAM1, DAAM2, DALRD3, DAPP1, DBR1, DCAF11, DCAF16, DCAF6, DCAF7, DCLRE1B, DCLRE1C, DCTD, DCUN1D1, DDHD2, DDI2, DDIAS, DDIT4, DDX60, DDX60L, DECR2, DEF6, DEFA4, DEFB119, DENND1C, DENND2D, DENND5A, DEPDC1, DEXI, DFFB, DGAT2, DHCR7, DHODH, DHRS12, DHRS4, DHX16, DHX32, DHX33, DIPK2A, DIS3, DLGAP4, DMAC2L, DMTN, DNAH10, DNAJA2, DNAJA3, DNAJB4, DNAJC17, DNAJC5, DNAJC6, DNAJC9, DNM3, DOCK10, DOCK2, DOHH, DONSON, DPEP2, DPF1, DPP8, DPYSL4, DROSHA, DSC2, DTWD1, DTX2, DTX4, DUSP18, DUT, DYNLT5, DYRK1B, DYRK2, DYRK3, DYRK4, E2F1, E2F2, EAF2, EBF3, EDNRB, EEF1D, EFEMP2, EFHD2, EGR3, EHMT1, EID1, EIF1AD, EIF2AK1, EIF3J, EIF4E, EIF5, EIF5A, ELANE, ELK1, ELOA, ELOC, ELOVL6, EMC9, EMID1, EML3, EMSY, ENTPD8, EOMES, EP300, EPB41L3, EPB42, EPC1, EPC2, EPG5, EPHA8, EPHB4, EPHX2, EPN1, EPS8L2, EPSTI1, ERBB2, ERG, ERMAP, ERO1A, ESAM, ETV3L, ETV6, EVI2B, EVL, EVX1, EWSR1, F5, FA2H, FAAP100, FADS1, FAM107B, FAM117B, FAM120B, FAM13A, FAM151A, FAM163A, FAM177A1, FAM193A, FAM204A, FAM234B, FAM32A, FAM43A, FAM50B, FAM78A, FANCA, FANCB, FANCD2, FASLG, FASN, FASTKD2, FBN1, FBXL4, FBXO2, FBXO21, FBXO24, FBXO25, FBXO5, FBXW2, FCAR, FCER1A, FCF1, FCGR1A, FCGR2A, FCGR2B, FCGR3A, FCGR3B, FCGRT, FCN2, FCN3, FCRLA, FEM1B, FEZ2, FFAR1, FFAR2, FGD3, FGD6, FGFBP2, FGFR1, FGFRL1, FGL2, FHAD1, FHDC1, FHL2, FIMP1, FIS1, FITM1, FKBP1B, FKBP8, FKRP, FLCN, FLT3LG, FMNL1, FMO1, FNTB, FOXI2, FOXJ3, FOXO4, FPGT, FPR1, FRAT1, FRAT2, FRMD4A, FRS3, FRY, FSD1, FTCD, FUT1, FYB1, FYRD1, FZD8, FZR1, G0S2, GAB3, GABARAPL1, GABARAPL2, GAL3ST2, GAL3ST4, GALC, GALK1, GALM, GALNT10, GALNT16, GAMT, GAPT, GAPVD1, GAR1, GATA1, GATA2, GBP1, GBP3, GBP5, GBP7, GCNT1, GCNT2, GCSAM, GDE1, GDF5, GEMIN5, GFI1, GFOD2, GGH, GGN, GHITM, GHRL, GID4, GIMAP1, GIMAP2, GIMAP6, GIMAP7, GIMAP8, GINS1, GIT1, GJB6, GJC2, GLUD2, GLYATL1, GMDS, GMPR2, GNA12, GNG8, GNL3L, GNLY, GON4L, GOSR1, GPI, GPR12, GPR142, GPR146, GPR155, GPR18, GPR37L1, GPR6, GPS2, GPSM3, GPX7, GRAMD1B, GRIK5, GRPEL1, GSDMD, GSG1L, GSR, GSTA3, GSX2, GTF2F1, GTF2H1, GTF3A, GTF3C5, GUK1, GYPA, GYPB, GYPE, GZMH, GZMK, GZMM, H1-2, H1-6, H2AC25, H2AC7, H2AX, H2AZ2, H2BC18, H2BC26, H3C4, H4C3, H4C4, HACD1, HAL, HAMP, HAUS4, HAUS7, HBD, HBQ1, HBS1L, HDAC2, HDAC9, HDGF, HDHD3, HEATR3, HELB, HEMK1, HEPACAM2, HERC3, HERC6, HFE, HGS, HHIPL2, HID1, HINT1, HIPK1, HIVEP1, HIVEP2, HJURP, HLA-B, HLA-DMB, HLA-DRA, HLA-DRB1, HLA-E, HMGA1, HMGB1, HMGB3, HMGN1, HMMR, HMOX2, HMX1, HNF1A, HOXB9, HPS1, HPS6, HS3ST6, HSD17B11, HSD17B12, HSF4, HSH2D, HSPA1B, HSPA6, HSPB2, HSPBP1, HVCN1, HYCC2, ICA1, ICAM3, ICAM4, ICOSLG, IDH3A, IFI27L1, IFI30, IFIH1, IFIT1B, IFIT3, IFIT5, IFITM2, IFT57, IFTAP, IGF2BP2, IGFLR1, IGSF6, IK, IKBKB, IKZF1, IL10RB, IL13RA1, IL16, IL17RA, IL17RC, IL1R2, IL20RB, IL23A, IL27RA, IL32, IL33R, IL6R, INCA1, ING2, ING3, INHBA, INKA2, INPP4A, INSC, INTS15, INTS4, INTS9, IPCEF1, IRAK3, IRF2, IRF2BPL, ISCU, ISG20L2, ISLR, ITFG2, ITGAL, ITGAX, ITGB4, ITGB7, ITSN1, ITSN2, JAG2, JAML, JRK, KANSL1, KAT6A, KATNIP, KBTBD3, KBTBD6, KCNH2, KCNJ15, KCNJ2, KCNK4, KCTD17, KCTD20, KCTD6, KCTD7, KCTD9, KEL, KIAA0040, KIAA0232, KIAA0319, KIAA1143, KIDINS220, KIF11, KIF2C, KIF5C, KIFC1, KIRREL3, KISS1R, KLF1, KLF11, KLF3, KLHDC10, KLHDC2, KLHL6, KLK2, KLK6, KLRG1, KLRG2, KLRK1, KMO, KMT2A, KMT2C, KNL1, KPNA4, KPNA6, KPNA7, KPNB1, KREMEN1, KRT23, KRTAP1-1, KRTAP12-3, KRTAP12-4, L3MBTL2, LACTB2, LAMC2, LCK, LCP2, LDAF1, LEMD2, LGALS4, LHFPL4, LHPP, LIAS, LILRA1, LILRA2, LILRB1, LILRB3, LILRB4, LIME1, LITAF, LMCD1, LMNB1, LMO2, LNX2, LPAR2, LPCAT3, LPP, LPXN, LRCH4, LRRC4, LRRC47, LRRC4B, LRRC8A, LRRC8D, LRRK2, LRRN2, LRRN3, LSM5, LSP1, LSS, LST1, LTA4H, LTB, LTBP1, LTF, LTK, LY6G5C, LYAR, LYL1, LYPLAL1, LYRM2, MACIR, MACO1, MAD1L1, MADCAM1, MAFF, MAGEF1, MAK, MAML2, MAN1A1, MAN1C1, MAN2B1, MAN2B2, MANBA, MANEA, MAP1LC3B, MAP1LC3C, MAP3K14, MAP3K5, MAP4K4, MAP4K5, MAPK11, MARK2, MARK3, MAST4, MAU2, MAX, MBNL1, MBNL3, MBOAT2, MBOAT7, MBP, MCM10, MCM3, MCM7, MCM9, MCTP1, MCUB, MED16, MED25, MED31, MED6, MEIS3, MESP1, METTL14, METTL21A, METTL4, METTL5, MFSD2B, MFSD8, MGA, MGAT3, MGAT4A, MIA2, MIA3, MICA, MICALL2, MIDEAS, MILR1, MINDY1, MIOS, MIS18A, MITD1, MKS1, MLKL, MMP25, MMRN1, MORF4L2, MOSPD1, MOSPD2, MPHOSPH8, MPO, MPPE1, MPST, MRPL22, MRPL33, MRPL52, MRPS31, MS4A14, MS4A3, MS4A4A, MSANTD2, MSI2, MSL1, MSL2, MST1, MTG1, MTMR11, MTMR12, MTNAP1, MUC1, MUC5B, MVD, MX2, MXI1, MXRA8, MYB, MYBL2, MYCBP2, MYCL, MYO1F, MYSM1, MZT2A, NAA35, NAA38, NADK, NAIP, NARF, NAT14, NBR1, NCAPG, NCF2, NDE1, NDRG3, NDUFS5, NEDD1, NEIL2, NEMF, NEU4, NFAM1, NFE2L2, NFKBID, NFYB, NFYC, NGFR, NIBAN1, NICOL1, NIFK, NIPAL3, NIPAL4, NIPBL, NIT1, NKX2-8, NLRC3, NLRC5, NLRP1, NLRP12, NME4, NME6, NMNAT1, NMNAT3, NNMT, NOD1, NOD2, NOL12, NOP9, NOTCH2, NOX4, NPPA, NPRL3, NRROS, NRSN1, NSD2, NSD3, NSMCE4A, NSUN3, NT5M, NTAN1, NUCKS1, NUDT1, NUDT17, NUDT4, NUMA1, NUMBL, NUP133, NUP214, NUP88, NUSAP1, NUTM2F, NXF1, NYX, OASL, OAZ1, OCRL, ODR4, OGFRL1, OIP5, OLAH, OMA1, OPA3, OPRD1, OPRL1, OPTN, OR2T6, OR2W3, ORC5, OTOF, OXSM, P2RY13, P2RY14, P2RY8, P3H2, P4HA1, PA2G4, PACSIN1, PAG1, PAGE5, PAM16, PANK2, PANK3, PAQR3, PAQR8, PAQR9, PARP10, PARP9, PARVG, PAX3, PAX5, PAXX, PBRM1, PCED1B, PCM1, PCNT, PCSK7, PCSK9, PCYOX1L, PDAP1, PDCD1LG2, PDCL3, PDE4A, PDE4D, PDGFB, PDLIM4, PDP1, PDZD8, PDZK1IP1, PEAK3, PEF1, PEX26, PFDN1, PFKL, PGK1, PGLS, PHACTR1, PI4K2A, PIANP, PIAS1, PIAS2, PIGM, PIGQ, PIGV, PIGX, PIK3C3, PILRA, PIMREG, PIP4K2A, PKNOX2, PLA2G12A, PLA2G4F, PLAT, PLCL2, PLD6, PLEKHA4, PLEKHG6, PLEKHH3, PLEKHM3, PLIN2, PLK3, PLPBP, PLPP6, PLTP, PLXDC2, PLXNC1, PMS2, PNPT1, POC1B, POC5, POFUT2, POGLUT1, POLB, POLD3, POLR3E, PON1, POP7, POU2F2, PPA2, PPDPF, PPHLN1, PPID, PPM1K, PPME1, PPOX, PPP1CB, PPP1R15A, PPP1R18, PPP1R35, PPP6R3, PPT2, PPTC7, PPWD1, PRDM1, PRKCD, PRKCG, PRKCQ, PRKD2, PRMT2IP, PRMT5, PRODH, PROK2, PROM2, PRR14, PRR14L, PRR5L, PRR7, PRSS22, PRTN3, PRXL2B, PSAP, PSD, PSEN2, PSMA6, PSMB9, PSMD2, PSME1, PSME2, PSME3, PSTPIP1, PTAFR, PTCD1, PTCH1, PTER, PTGDR, PTGES, PTK6, PTP4A2, PTPN11, PTPN2, PTPN22, PTPN6, PTPN7, PTPRC, PTPRO, PXMP4, PYHIN1, QPCTL, QTRT2, R3HDM2, RAB13, RAB24, RAB29, RAB2B, RAB33A, RAB39B, RAB5IF, RABIF, RABL2A, RAC2, RAC3, RAD51, RAD51C, RALBP1, RALGDS, RALYL, RAMAC, RANBP10, RANBP3, RANBP9, RAP1GAP, RARA, RARRES2, RASGRP4, RASSF1, RBBP5, RBBP6, RBCK1, RBM10, RBM14, RBM25, RBM26, RBM4, RBM42, RBM43, RBM48, RBP7, RCBTB2, RCE1, RCL1, RCOR3, RDH5, RECQL4, REPS1, RER1, REV3L, RFESD, RFLNB, RFT1, RFX1, RGS14, RGS3, RGS6, RHAG, RHBDL1, RHCE, RHD, RHNO1, RIDA, RIGI, RINL, RIOK3, RIPK3, RLF, RLIG1, RMC1, RMI2, RMND5A, RNASE3, RNASEL, RNF10, RNF125, RNF135, RNF149, RNF167, RNF187, RNF19B, RNF20, RNF215, RNF220, RNF25, RNF39, RNF44, RNF5, ROCK2, ROGDI, RPAP3, RPL17, RPL22L1, RPL23, RPL26, RPL31, RPL34, RPL36A, RPL39, RPS10, RPS15A, RPS17, RPS24, RPS27L, RPS6KB1, RPS6KB2, RRAGA, RRAGB, RRM1, RSBN1L, RSL24D1, RSPH3, RTP4, RUNDC1, RUNDC3A, RXRA, S100A11, S100A6, S100Z, S1PR1, S1PR5, SAC3D1, SACK1A, SACK1C, SAFB2, SAMD3, SAMD9L, SAMSN1, SANBR, SARNP, SART1, SASH3, SAXO5, SAYSD1, SBK1, SCAF11, SCCPDH, SCIMP, SCNN1D, SCOC, SCP2, SDAD1, SEC22C, SEC62, SECTM1, SELENOP, SEMA3B, SEMA4D, SEMA6C, SEMA7A, SERF1A, SERF2, SERINC4, SERPINB10, SERPINH1, SESN3, SETX, SEZ6L2, SFXN1, SFXN3, SGCZ, SGO2, SH2D1A, SH2D3C, SH2D5, SH3GLB2, SH3KBP1, SH3TC1, SHBG, SHCBP1, SHFL, SHISA7, SHROOM3, SIAH2, SIGLEC7, SIPA1L1, SIRPB2, SIRT5, SKA1, SKAP1, SLAMF1, SLC10A3, SLC12A9, SLC14A1, SLC15A3, SLC20A1, SLC22A16, SLC22A17, SLC22A23, SLC22A8, SLC23A3, SLC25A11, SLC25A14, SLC25A40, SLC25A43, SLC29A2, SLC2A5, SLC2A9, SLC30A7, SLC35A5, SLC36A2, SLC36A4, SLC44A4, SLC46A2, SLC46A3, SLC4A1AP, SLC4A2, SLC50A1, SLC51A, SLC52A2, SLC52A3, SLC66A2, SLC6A19, SLC6A5, SLC6A9, SLC75A1, SLC7A1, SLC7A5, SLC7A6, SLC7A6OS, SLC9A5, SLCO4A1, SLFN5, SLX4IP, SMARCA4, SMC2, SMCO4, SMOX, SMPD3, SMTN, SMU1, SNRNP70, SNX1, SNX10, SNX11, SNX20, SNX29, SNX8, SNX9, SOAT1, SORL1, SOWAHD, SOX12, SOX6, SP1, SP100, SP110, SP6, SPACDR, SPATA13, SPEN, SPG21, SPINK4, SPOCD1, SPOP, SPTA1, SPTB, SRD5A1, SRRD, SSH1, SSU72, SSX2IP, ST13, ST3GAL2, ST3GAL6, ST6GALNAC2, STAB1, STAT1, STK11, STK32C, STK39, STMP1, STUB1, STX10, STX11, STX16, STYXL1, SUGP1, SUGT1, SUMO1, SURF2, SUSD3, SUV39H2, SVBP, SVIP, SYAP1, SYNE1, SYNM, SYNPO2, TAF12, TAF1B, TAGAP, TAL1, TAMALIN, TAP1, TAP2, TAPBP, TARM1, TAS1R3, TASL, TBC1D10C, TBC1D15, TBC1D2, TBC1D22B, TBC1D2B, TBC1D4, TBC1D7, TBCEL, TBX21, TBXA2R, TCEAL3, TCEANC, TCEANC2, TCF19, TCHP, TCIRG1, TCN1, TCP11L2, TCTN1, TDP1, TECPR1, TEP1, TEPSIN, TERF2IP, TF, TFCP2, TFDP2, TFEC, TFIP11, TFR2, TGFA, TGFB1I1, TGFBI, TGFBR2, TGIF1, THEMIS, THOC5, TIA1, TIAM1, TIGIT, TIMP2, TIRAP, TK2, TLCD4, TLNRD1, TLR2, TLR5, TLR7, TLR8, TM2D3, TM4SF1, TM7SF2, TMA7, TMBIM4, TMCO4, TMEM106C, TMEM107, TMEM114, TMEM127, TMEM132A, TMEM140, TMEM141, TMEM145, TMEM154, TMEM179B, TMEM183A, TMEM184C, TMEM200B, TMEM229B, TMEM256, TMEM41B, TMEM42, TMEM45A, TMEM51, TMEM69, TMEM80, TMEM86B, TMOD2, TMSB10, TNFAIP8, TNFRSF10C, TNFRSF12A, TNFRSF13C, TNFRSF14, TNFRSF1A, TNFRSF8, TNFRSF9, TNFSF10, TNFSF13B, TNFSF14, TNNI2, TNNT1, TNPO2, TNRC6C, TOGARAM1, TOMM40, TOMM6, TOP1MT, TPI1, TPM4, TPR, TPST1, TPX2, TRA2A, TRABD2A, TRADD, TRAF3IP3, TRAF6, TRAFD1, TRANK1, TRAPPC12, TRAPPC5, TRAT1, TRERF1, TRIM14, TRIM15, TRIM16, TRIM21, TRIM36, TRIM38, TRIM41, TRIM50, TRIM56, TRIM8, TRIML1, TRIT1, TRMT44, TRO, TROAP, TRPM6, TRPV4, TSC2, TSPAN2, TSPO2, TSPOAP1, TTC9, TTK, TTL, TTLL5, TUBA1A, TUBA1C, TUBB, TUBB4B, TULP3, TULP4, TXNDC12, TXNDC15, TXNL4A, TYK2, TYMP, TYROBP, UBAC1, UBALD2, UBAP1, UBASH3A, UBE2C, UBE2E3, UBE2H, UBE2M, UBE2R2, UBQLN1, UBXN6, UCK2, UHRF1, ULK1, ULK2, UNKL, UQCR10, UQCRC2, UQCRH, UROD, UROS, USF1, USF3, USP12, USP14, USP25, USP27X, USP28, USP32, USP9Y, UTP6, UTRN, VAMP7, VAPA, VASP, VAV1, VCF2, VDAC3, VEGFA, VENTX, VGLL1, VIPR2, VMA12, VNN1, VNN2, VPS13B, VPS53, VRK1, VSX1, VTI1B, VWA8, WAC, WARS1, WDR35, WDR62, WDR73, WFDC1, WFDC2, XAF1, XIAP, XKR3, XPC, XPO6, XPO7, XPR1, XRN2, XYLT1, YBX1, YBX2, YBX3, YIPF1, YIPF2, YIPF6, YOD1, YPEL4, YWHAB, YY1AP1, ZBP1, ZBTB14, ZBTB16, ZBTB3, ZBTB38, ZBTB6, ZC2HC1A, ZC3H10, ZC3H12A, ZC3H18, ZC3H4, ZDHHC6, ZDHHC7, ZFC3H1, ZFP82, ZFY, ZFYVE27, ZFYVE28, ZKSCAN1, ZKSCAN4, ZMAT1, ZMAT2, ZMAT3, ZNF136, ZNF169, ZNF17, ZNF200, ZNF219, ZNF22, ZNF23, ZNF264, ZNF317, ZNF33A, ZNF33B, ZNF341, ZNF346, ZNF384, ZNF394, ZNF396, ZNF397, ZNF410, ZNF428, ZNF43, ZNF451, ZNF467, ZNF507, ZNF514, ZNF518A, ZNF536, ZNF541, ZNF561, ZNF573, ZNF576, ZNF585A, ZNF626, ZNF639, ZNF641, ZNF646, ZNF668, ZNF671, ZNF683, ZNF710, ZNF740, ZNF783, ZNF8, ZNF839, ZNF862, ZNRF1, ZRANB1, ZRSR2, ZSCAN2, ZSCAN29, ZSCAN5B, ZWILCH, ZWINT
